Gene lists read by software from the paper's tables and supplementary files (Rummagene). Names were converted to human gene symbols, whatever the organism studied; row order is not kept.

Genes (25): ACTN1, ANPEP, COL1A1, COL3A1, COL4A1, DCN, FGF2, FNTA, GPC1, GPX7, HIF1A, HMGB1, IL1B, ITGB1, LDHA, MSTN, MYOD1, MYOG, PAX7, RPL4, RYR1, SDC4, SELE, TGFB1, TRPA1
Column: main.nxml--Symbol
Caption: represents downregulation of genes compared with the control group. Gene fold changes are in **Table 5**  Effect of vitamin E and omega-3 fatty acids on relative expression (fold change1) of genes in pectoralis major muscle of broilersStarter VEMuscle formation and growthMYOD1MYOGPAX7Growth factorsMSTNTGFB1FGF2Hypoxia, oxidative stress and inflammationHIF1ATRPA1GPX7IL1BSELEExtracellular matrixCOL1A1COL3A1COL4A1DCNSDC4GPC1Cell structure and migrationITGB1ACTN1Calcium regulationRYR1Glucose metabolismLDHA

Paper: PMC7647921
